Gene lists read by software from the paper's tables and supplementary files (Rummagene). Names were converted to human gene symbols, whatever the organism studied; row order is not kept.

Genes (1012): AASDHPPT, ABCG4, ABLIM2, ABO, ABR, ACOX3, ACTN3, ACVR1C, ADAM11, ADAMTS17, ADAMTS2, ADAP1, ADARB2, ADGRG3, ADPRHL1, ADRB2, ADRB3, AGAP1, AGAP2, AGAP3, AHNAK, AIF1, AIRE, AKAP8, ALDH18A1, ALDH3A1, ALDH3B1, ALPK2, AMOTL1, AMPD2, ANGEL2, ANKRD39, ANKRD46, ANKRD52, ANKRD53, ANKS3, ANO10, ANO7, ANO9, ANXA4, AP1S1, AP4S1, AP5Z1, AQP4, ARAP2, ARHGAP17, ARHGAP21, ARHGAP39, ARHGEF10L, ARHGEF7, ARL10, ARL6IP5, ARRDC2, ART5, ARTN, ASAP3, ASB13, ASCC2, ASIC1, ASIC4, ASPG, ASPHD1, ASPNAT, ATG14, ATP2A1, ATP5PB, ATP5PF, ATP8B2, B4GALNT1, B4GALNT4, BAIAP2, BAP1, BASP1, BAX, BAZ2A, BCAR1, BCL6, BEGAIN, BEND4, BHLHE23, BIRC7, BKGD, BMP6, BMP8A, BNC1, BOK, BRCA1, BRD1, BRD9, BRINP1, BRPF1, BRSK2, BSND, C12orf75, C12orf76, C15orf62, C1QTNF12, C1R, C1orf159, C1orf174, C2CD2, C9orf153, CA9, CACHD1, CACNA1H, CAMK2A, CAMK2G, CAMKK2, CAPN11, CAPN15, CAPN8, CARD11, CARD14, CARNS1, CASKIN2, CASP6, CAST, CASZ1, CAV1, CBX1, CCDC106, CCDC136, CCDC137, CCDC177, CCDC28B, CCDC3, CCDC74B, CCDC88C, CCDC9, CCNA1, CCND1, CCNG1, CCNG2, CCP110, CD22, CD248, CD46, CD58, CD59, CD82, CDC34, CDC42EP5, CDCP2, CDH1, CDH4, CDK11B, CDK12, CELSR1, CELSR2, CEP72, CES2, CFAP74, CFAP77, CGGBP1, CHD6, CHDH, CHRNA6, CHRNB1, CHRNB2, CHST14, CHST15, CHST4, CHST8, CHTOP, CILP2, CIMAP1D, CIRBP, CLBA1, CLCN7, CLEC14A, CLN6, CLPTM1L, CLUH, CMAS, CMIP, CNTFR, COBL, COIL, COL15A1, COL18A1, COL1A1, COL20A1, COL5A1, COL8A2, COL9A1, COLEC11, COMMD4, COPG2, COQ10A, COQ3, COQ5, COTL1, COX10, COXFA4L2, CPA1, CPAMD8, CPT1A, CREB3L2, CREB3L3, CRELD2, CREM, CRHR2, CRIP1, CRISPLD2, CRTAC1, CSNK1G2, CSPG5, CTBP1, CTBP2, CTNNBIP1, CTRB2, CTSB, CTSG, CTSH, CUX1, CUX2, CXCL3, CYP2E1, CYP2W1, DAZAP1, DCLK1, DCLK2, DCXR, DDN, DDR1, DDRGK1, DDX23, DDX49, DEAF1, DEF6, DERA, DGCR6, DGKQ, DHX30, DIDO1, DIP2C, DKK2, DLGAP3, DMRTA2, DNAH10, DNAJB6, DNAJC21, DNASE1, DNASE2, DOC2B, DOCK5, DPF3, DPYSL3, DPYSL4, DSTYK, DTX1, DUOX2, DYNC1H1, E4F1, ECE2, EFHD1, EFNA3, EHD1, EHMT2, EIF2B3, EIF4EBP1, ELMO1, ELN, ELOB, ELOVL3, ELSPBP1, EML2, ENO3, EPB41L4B, EPHA4, EPHX2, EPPK1, EPS15, EPS8L2, ESPN, ESPNL, ETHE1, ETV2, EVC, EVI5L, F3, F7, FA2H, FAM13C, FAM163B, FAM193B, FAM53A, FAM78A, FARP1, FBRS, FBRSL1, FBXL19, FBXL6, FBXL8, FBXO31, FBXO34, FBXW4, FBXW7, FCSK, FDXR, FER, FERD3L, FFAR1, FGF14, FGF19, FGFR1, FGFR3, FGFR4, FGFRL1, FHDC1, FHIP1B, FHOD1, FICD, FIGN, FIGNL1, FKBP10, FLII, FLNC, FLOT1, FLYWCH2, FMN1, FMNL1, FN3KRP, FNIP2, FOSB, FOXA1, FOXE1, FOXN3, FRMD4A, FRYL, FUT2, FUT4, FYN, FZR1, GABRG3, GALNS, GALNT18, GALNT9, GAMT, GAPVD1, GAS2L1, GAS2L2, GATA6, GATD3, GBX1, GDF7, GDNF, GFAP, GFI1, GFM2, GIPC3, GIPR, GIT2, GJB2, GJD2, GLP1R, GLT1D1, GLT8D1, GMDS, GNAS, GNG7, GNL1, GOLGA3, GORASP1, GP5, GPATCH4, GPC1, GPRC5C, GRB2, GRID2IP, GRIN2C, GRK1, GRP, GRTP1, GSE1, GUCA2A, GUF1, HAGHL, HCK, HCN4, HDAC4, HELZ, HEXB, HIC1, HIC2, HILPDA, HIVEP3, HLA-A, HMGCR, HMOX2, HPCAL1, HPSE2, HRK, HSD17B1, HSD17B8, HSDL1, HSPA12B, HSPB8, HSPG2, ICMT, IER3, IFITM10, IFT140, IFT57, IFT81, IGF2BP1, IGFBP3, IKBIP, IL12RB2, IL15, IL1R2, IL25, IL32, INF2, ING5, INPP4A, INPP5J, INTS5, IQANK1, IQCE, IRAK2, ISL2, ISLR2, ISM1, ITGA11, ITGA2B, ITGA8, ITPKA, ITPKB, JADE2, JAKMIP3, JARID2, KANK3, KAZALD1, KCNA1, KCNAB2, KCNB2, KCND3, KCNH1, KCNIP4, KCNJ11, KCNJ12, KCNK10, KCNMA1, KCNN1, KCNQ1, KCTD11, KDM2B, KDM4B, KDSR, KIAA1549L, KIF17, KIF1A, KIF3A, KLF12, KLF16, KLHDC2, KLHDC4, KLHDC9, KLHL36, KNDC1, KRT27, KRT8, KTN1, LAIR2, LAT, LCN8, LDLRAD1, LGI3, LHFPL3, LHFPL4, LHX9, LIN28A, LMF1, LMTK1, LMTK3, LPAR5, LRCOL1, LRP1, LRRC27, LRRC47, LRRC74B, LRRK1, LTA4H, LUZP2, LYPD1, M6PR, MACROD1, MAD1L1, MAD2L2, MAEA, MAFG, MAGEL2, MAP2K3, MAP2K5, MARK2, MAU2, MAX, MCF2L, MCOLN3, MCUB, MECOM, MEGF11, MEGF6, MEGF8, MEIOSIN, METTL22, METTL24, MGMT, MGRN1, MICAL2, MIMS2, MKNK2, MMEL1, MNT, MOB2, MOGAT3, MON1A, MORN4, MPPED1, MPPED2, MRM3, MROH5, MSMO1, MSX1, MTHFD2L, MTNR1B, MTR, MTRES1, MUC2, MUC5AC, MUC6, MUL1, MVB12B, MVP, MXRA7, MYB, MYBPHL, MYO15A, MYO18B, MYO1C, MYO7A, MYOM2, MYSM1, NAA25, NABP1, NACC2, NAT16, NCAN, NCAPD2, NCLN, NCOR2, NCR3LG1, NDUFA13, NELL2, NET1, NEU4, NEUROD2, NF2, NFATC1, NFATC4, NFIC, NFIX, NFKBIL1, NHSL3, NKX2-2, NLRP1, NME2, NMNAT3, NMRAL1, NOBOX, NOM1, NOS2, NOS3, NOTCH1, NPAS1, NR5A2, NRARP, NRN1, NT5C3B, NTN4, NTNG2, NUAK1, NUP50, NYAP1, OAT, OBSCN, OGDH, OGFOD3, OGFR, OLFM1, ONECUT3, OPLAH, OR6K6, OSCP1, OSR1, OTX2, OXGR1, P2RX1, PABPC4, PAK4, PALM, PARD6B, PAX2, PAX3, PAX5, PAX7, PBX2, PCBP3, PCNX3, PCSK4, PCSK5, PCYT1A, PDE4A, PDE4C, PDE4DIP, PDGFRL, PDLIM3, PEAK3, PEX11G, PFKFB2, PFKP, PGCKA1, PHACTR3, PHACTR4, PHF21B, PHKG1, PIAS1, PIEZO1, PIGX, PIK3R4, PIMREG, PIP5K1B, PITPNM3, PITRM1, PITX2, PKD2, PLA2G1B, PLAG1, PLCH2, PLEKHA6, PLEKHH3, PLK3, PLPP3, PLPPR4, PLXNB2, PMEPA1, PNP, POLE2, POLL, POLR3D, POP1, POTEC, PPARD, PPFIA3, PPM1F, PPP1R18, PPP1R26, PPP1R27, PPP1R37, PPP6R2, PPTC7, PRDM11, PRDM14, PRDM16, PRDM6, PRKAR1B, PRKCSH, PRKCZ, PRPF3, PRPF6, PRXL2A, PSCA, PSMB8, PSMC3IP, PSMD5, PTAFR, PTGR3, PTH1R, PTPN5, PTPRE, PTPRN2, PTPRU, PWP2, QPCT, QRFPR, QSOX1, QTGAL, RAB11FIP1, RAB27B, RAB39A, RAB40B, RAD52, RADIL, RAET1L, RASA2, RASIP1, RAVER1, RBBP8NL, RBFOX1, RBM20, RBPJ, RBPMS, RBSN, RCOR1, REEP1, RELL1, REV1, REXO1, RFC3, RFPL2, RFX1, RGS7, RHBDF1, RHOV, RILPL2, RIPOR2, RLF, RMP64, RNF13, RNF144B, RNF220, RNF32, RNF39, RORC, RPA2, RPL15, RPL23A, RPL7A, RPP25, RPS14, RPS6KA4, RPTOR, RSPH14, RSPO1, RTEL1, RTN4, RTN4R, RTN4RL1, RUNX1, RUNX2, RUSC1, RWDD2B, RXRA, SAC3D1, SAFB2, SAMTOR, SAXO2, SCAF8, SCAMP4, SCML4, SCN1B, SCN4A, SCNN1D, SCRIB, SDC2, SDK2, SELENBP1, SELENOW, SEMA3B, SEMA5B, SEPHS1, SERPING1, SETD1B, SF3A3, SFRP2, SFXN2, SH2B2, SH2D3C, SH2D5, SH3PXD2B, SH3TC1, SHANK1, SHANK3, SHC3, SHISA2, SHISA5, SIGLEC6, SIM2, SIX2, SKI, SLC12A7, SLC13A3, SLC16A3, SLC16A5, SLC19A1, SLC22A4, SLC25A28, SLC29A2, SLC35D4, SLC35F3, SLC39A13, SLC39A4, SLC3A2, SLC43A2, SLC60A1, SLC66A1, SLC66A3, SLC67A1, SLC6A18, SLC6A19, SLC6A2, SLC9A3, SLCO4A1, SLFN13, SLFN5, SMC5, SMIM20, SMTN, SMURF1, SNAPIN, SNCAIP, SNX13, SNX16, SOHLH1, SORBS2, SORCS2, SPATA3, SPATA33, SPEG, SPINDOC, SPNS1, SPNS2, SPON1, SPSB2, SPTBN5, SREBF1, SRRM3, ST3GAL2, ST8SIA2, ST8SIA3, STK25, STK3, STK32C, STRA6, STUM, STX1A, STX3, SUN1, SV2B, SV2C, SYCE1L, SYNGAP1, SYT12, SYT2, SYTL3, TACR1, TAFA5, TAGAP, TAS1R3, TBC1D22A, TBCD, TBX15, TBXA2R, TCERG1L, TCF7L1, TCL1B, TELO2, TERT, TEX22, TFDP1, TFRC, TGIF1, TH, THAP6, THBS2, THOP1, TIAM1, TJP3, TLE6, TLX2, TM2D2, TM9SF3, TMA16, TMC2, TMC4, TMED5, TMEM121, TMEM217, TMEM240, TMEM50A, TMEM82, TMEM9B, TMTC1, TMTC4, TNFAIP8, TNFRSF10C, TNNT1, TNPO2, TNRC18, TNXB, TOLLIP, TOR4A, TP53I11, TP73, TPCN2, TPPP, TRABD, TRAPPC3, TRAPPC9, TREX1, TRIM26, TRIM40, TRIM5, TRIM8, TRIOBP, TRMT61A, TRPM4, TRPV1, TRPV2, TRPV4, TRRAP, TSPAN9, TSPO, TSSK1B, TTC34, TTC6, TUBA4A, TUBB, TUBB1, TUBG2, TULP4, TVP23C, TXNL4A, UBAP1L, UBE3D, UBE4B, UBL5, UBN2, UBR5, UBTD1, UNC5B, UNC5C, UNKL, USP1, USP3, USP7, UTP3, VASH2, VAV1, VAV2, VHL, VMO1, VPS51, VSX2, VWA1, VWA7, VWF, WDR20, WDR24, WDR33, WDR86, WDR89, WDR90, WDR97, WDTC1, WHR1, WIPI2, WNT6, WNT9A, YBX1, YIF1A, YIPF2, YY1, ZBTB18, ZBTB7B, ZC3H18, ZFHX3, ZFHX4, ZFP30, ZFP42, ZFR2, ZFTA, ZFYVE26, ZGPAT, ZHX2, ZIC2, ZMAT4, ZNF225, ZNF253, ZNF28, ZNF284, ZNF296, ZNF333, ZNF335, ZNF337, ZNF33A, ZNF33B, ZNF410, ZNF44, ZNF446, ZNF516, ZNF529, ZNF559, ZNF561, ZNF569, ZNF598, ZNF610, ZNF644, ZNF688, ZNF697, ZNF746, ZNF765, ZNF777, ZNF790, ZNF83, ZNF878, ZNHIT1, ZSCAN1, ZSWIM3, ZSWIM9, ZYX
Column: advancesADV2021005080-suppl5.xlsx-List_of_1703_CpG_sites-Unnamed_3
Caption: Click here for additional data file

Genes (7): ADM5, CMYA5, DNASE1L2, KCTD11, MICB, SDCBP2, TSTD1
Column: advancesADV2021005080-suppl9.xlsx-Sheet2-Unnamed_3
Caption: Click here for additional data file

Genes (72): ABCA1, ABR, ADAMTSL4, ADARB1, ADCY9, ARF5, BAMBI, BCAS2, C1orf115, CCDC159, CDK20, CEMIP, CES4A, CHRNE, CLEC4G, CLMB, COL1A1, CPAMD8, CRIP1, CRMP1, DBNDD1, DNASE2, DRAXIN, EPHX2, FAM114A1, FSTL4, GLS2, GRIN2C, HEBP2, IER3, IGF2BP1, KCNQ1, KCNQ5, KCTD11, KNDC1, LAPTM4A, LARGE2, LYPD3, MAMDC2, ME1, MEGF11, NEIL1, NRG1, PAX5, PDE4D, PFKFB3, PLCD1, PLK3, PPFIBP2, RAB39A, RGS7, RIPK4, RNF39, RWDD2A, SAT2, SFRP2, SHTN1, SLC2A13, SLC49A3, SLC9D1, SOWAHC, SUSD4, SUSD6, SYNE1, TGIF1, THNSL2, TMEM176B, UCK1, ULBP2, UPK3A, VAT1L, VGF
Column: advancesADV2021005080-suppl10.xlsx-Sheet1-Unnamed_1
Caption: Click here for additional data file

Genes (23): ADAMTSL4, ARF5, ARL5C, ARRDC2, BCL9L, CFAP92, CNNM4, DNAJC4, DNASE1L2, EFNA2, GNMT, GRAMD2A, HOXA6, LOXL1, MROH6, PACSIN1, SACK1G, TBX6, TCAF1, TPRN, TRIM54, TUBG2, XKR6
Column: advancesADV2021005080-suppl8.xlsx-Sheet1-Unnamed_3
Caption: Click here for additional data file

Paper: PMC8714717
